Paper: PMC10104878 (part 86 of 99)
Source: Rummagene, which extracts columns of genes from supplementary tables. Genes are given as human symbols even where the study used another organism, and not in the table's order.

Column: 41419_2023_5788_MOESM3_ESM.txt--Unnamed_950
Caption: on five independent GBM expression datasets for all the human TFs [33] (Supplementary Table **S2**)  Supplementary Table S2
Genes (50): TMEM255A FBXL18 TXNDC2 HRH3 CADM3 GPR153 GALNT14 RTEL1 KNG1 EML3 TBX1 DAB1 LRRTM4 FBXO24 CACNB1 CRACDL ICOSLG STRA6 PUS3 UGT2B28 CHP2 R3HDM1 SLC13A3 AP4S1 NR2F2 MIOX B3GNT8 C6 OR12D3 CDKL1 CLDN17 OR2L2 MTMR10 PLA2G5 DTX3 KCNK15 TBX5 CMKLR1 GNPTAB ITGB7 SIGLEC6 NACA2 MECOM ADCY2 DUSP21 DNMT3L SIX2 ELOA2 DMRTB1 TTC22

Column: 41419_2023_5788_MOESM3_ESM.txt--Unnamed_951
Caption: on five independent GBM expression datasets for all the human TFs [33] (Supplementary Table **S2**)  Supplementary Table S2
Genes (42): ZNF384 SIX6 SPACA1 PIANP CBR1 DAPK1 JAK3 GCNT4 TEX38 TUBA4B MUC2 ZNF771 TRIM62 SPATA31H1 PRDM14 SIGLEC8 GADD45GIP1 CLOCK BLK BMP8A INHBA NAPSA AFF2 PKP2 FBXO41 CELA3B TPSG1 BMP15 C10orf95 WIZ CDK20 RAE1 NOLC1 CRNKL1 OPTC C8A IFNA6 SLC30A10 MMP11 BPIFA1 TMEM14B NPHS2

Column: 41419_2023_5788_MOESM3_ESM.txt--Unnamed_952
Caption: on five independent GBM expression datasets for all the human TFs [33] (Supplementary Table **S2**)  Supplementary Table S2
Genes (45): C11orf16 MPP3 MTMR8 KLK4 ZC3HAV1 TAF6L ZCCHC4 KCNA2 NPHP4 MYCN SLC16A8 DIO2 SLC45A2 SKAP1 BNIP3L TRIM29 NKX2-8 BAIAP2 CD36 TRPC5 CSRNP3 CAMKV CYP2E1 OR2H2 OR1F1 MROH7 DYDC2 PLA2G6 LRRC23 PRKN CD207 MIA MVB12B SRC ACSF3 LRRC1 NGRN CDH9 TAS1R1 HR WFDC2 C8B CLTB CRCT1 U2AF2

Column: 41419_2023_5788_MOESM3_ESM.txt--Unnamed_953
Caption: on five independent GBM expression datasets for all the human TFs [33] (Supplementary Table **S2**)  Supplementary Table S2
Genes (49): SPTBN4 PDLIM2 CKM ZSWIM8 DLG3 OXCT2 SPOUT1 FAM234B NDUFB7 HMOX2 AHSG SLC28A3 CRCP DPEP3 NKX2-1 NRAP KIF2B UCHL5 SNTB2 DEF6 PLA2G2D KCNQ1 TUBA8 VGLL1 NRG1 GFI1B TRIM48 KCNC4 KRT12 GDF5 TMEM94 PKP3 PAX8 GUCA1C CHIA PCLO GLT8D2 ICA1 BCAS4 ADGRG3 KCNA7 CEACAM7 PCGF1 OASL LSG1 C8G GNG3 C11orf21 SLC17A6

Column: 41419_2023_5788_MOESM3_ESM.txt--Unnamed_954
Caption: on five independent GBM expression datasets for all the human TFs [33] (Supplementary Table **S2**)  Supplementary Table S2
Genes (49): PCDH11Y HPCAL4 FCMR CCDC70 SLC13A2 TGM4 SLC12A4 KLHL11 SLC39A2 CAMP PADI4 CLDN1 CLDN17 CRCT1 RHCG UPK2 OR3A1 PRX KANK2 PNPLA7 CLSTN2 MANSC1 CYB561 IZUMO4 TRIM33 PHYHIP KCNS1 MRPL58 DLK2 TUBAL3 AGXT LAX1 MTMR8 CYP3A43 ANKRD23 GSTA1 TSKS SRRT DNAJB13 RBM38 FBXL18 CDHR2 ADCY10 EPB41L4B PLA2G12B SCGB1A1 METTL5 CD70 CRHR1

Column: 41419_2023_5788_MOESM3_ESM.txt--Unnamed_955
Caption: on five independent GBM expression datasets for all the human TFs [33] (Supplementary Table **S2**)  Supplementary Table S2
Genes (49): PDE6A BOP1 AKR1E2 CCDC82 ANKRD2 C1orf116 BMP8A SLC16A5 AGXT2 INHBA CLRN1 FKBP8 EFCAB6 HSH2D KCNC2 SCTR DERA RASGRP2 AP4S1 ST3GAL2 PKMYT1 NR4A1 TLNRD1 BICC1 C12orf42 HTR1D SOCS1 PARD6B ZNF385C KEL HIKESHI GFI1B CANT1 SLC22A11 PPP4R4 CDS1 ADAM11 BSPRY C8A CST8 MMP26 ELF4 PRRG3 RECQL5 ESR1 CD79A CHRNG MEAK7 TRIM8

Column: 41419_2023_5788_MOESM3_ESM.txt--Unnamed_956
Caption: on five independent GBM expression datasets for all the human TFs [33] (Supplementary Table **S2**)  Supplementary Table S2
Genes (46): VIL1 IL17B GTPBP8 MCTP2 MYCT1 ADAM20 PDE6G ANK3 EHF SLC16A8 SFTPB TNS4 ADRA1D SEC14L4 SAMD4B SSPN MDM2 PKLR CDH7 PHAF1 MYO1A FAM174B DNHD1 SLC16A3 KRT23 RASSF7 TBKBP1 DUS2 PPP3CC AKAP7 SLC10A1 TULP2 GRP ZNF710 MAPK11 NR6A1 DNAI2 P2RX2 DRC5 KDM7A YTHDF3 PITPNM3 ZMYM1 LIMK1 SARDH PLXNB2

Column: 41419_2023_5788_MOESM3_ESM.txt--Unnamed_957
Caption: on five independent GBM expression datasets for all the human TFs [33] (Supplementary Table **S2**)  Supplementary Table S2
Genes (46): GADD45GIP1 LIPF GHSR SFTPC ANK1 TEX38 CA7 THAP12 SLC28A3 TBX10 PPP1R9A RAVER2 TMEM255A CASQ1 ANKMY1 KIR2DS3 TMEM234 FAM124B CABS1 EML2 SLC1A5 NME8 CRCT1 MIXL1 MTHFD2L GAPDHS KCNQ2 GSG1 BPIFA1 TRIM29 SIRT5 ZNHIT2 ADCK5 PIAS4 MAGEC1 SEMA6C ALDH3B2 TGFB2 EPOR DNAJC10 PVR SLC22A2 CDKN2D BARX2 PIK3CD VIPR1

Column: 41419_2023_5788_MOESM3_ESM.txt--Unnamed_958
Caption: on five independent GBM expression datasets for all the human TFs [33] (Supplementary Table **S2**)  Supplementary Table S2
Genes (46): OR10J1 SPRR2G TSKS SIGIRR ZNF235 KCNB2 WNT2 TPSAB1 SLAMF7 KLF2 TYR ATP8A2 LYPD3 POR MT1G UBE2I EYA3 MBD3L1 ADRA1A INF2 ATP4B MTMR10 MROH7 PRMT2IP FAM234B SLC23A1 FSHB TAAR8 ZBTB35 AQP5 C4orf17 TNIP3 CRP FGFR2 TSNARE1 NIPSNAP3B PHLPP2 SLC1A7 BMP7 GAST PCDHGC5 KLHL11 FFAR3 ATP2A1 UPB1 FAM120C

Column: 41419_2023_5788_MOESM3_ESM.txt--Unnamed_959
Caption: on five independent GBM expression datasets for all the human TFs [33] (Supplementary Table **S2**)  Supplementary Table S2
Genes (44): FGF19 OR8B8 C2orf81 KLF1 TEX13A TPM2 PCDHA9 SLC12A6 AMER3 CCT8L2 WNT11 SERPINA4 JRK MAGI2 PTPRCAP LINGO3 STARD5 GALP VCX2 ROR2 MLLT10 DYRK1A CCDC15 UBQLN3 SLC68A1 RDH8 SLC13A2 BOK SSX5 HEYL SEMA4F RAE1 RTP3 H2BC11 DOK3 HAGHL PKDREJ STUM SLC22A7 MYOZ1 ELL IL5RA CYP2E1 COQ3

Column: 41419_2023_5788_MOESM3_ESM.txt--Unnamed_960
Caption: on five independent GBM expression datasets for all the human TFs [33] (Supplementary Table **S2**)  Supplementary Table S2
Genes (44): ADAMTS20 UCP1 SULT2B1 GRM1 PIWIL2 RGS14 BCL2L11 SLC26A1 WDR55 ALDH3A1 NR6A1 LUZP4 FOXRED2 ADM2 DRD3 HRH3 PLEKHF1 CHN2 KCNJ4 CLEC1A KCNAB1 RASAL1 KCND3 DOHH PDK2 C1orf174 GRK6 CYP26A1 EPOR AKR1C4 RNF17 SLC22A8 ENSA PDZD7 STK4 FMNL1 SEBOX TPSG1 PGPEP1 PLA2G1B LY6D PARM1 TFAP2D PDE10A

Column: 41419_2023_5788_MOESM3_ESM.txt--Unnamed_961
Caption: on five independent GBM expression datasets for all the human TFs [33] (Supplementary Table **S2**)  Supplementary Table S2
Genes (46): PIK3R5 P2RX3 VAMP5 BMX ICOSLG SERPINB12 EDDM3B KRT85 S1PR5 TAOK3 CCDC7 TCF3 HPGD TTR SLC68A1 SH2D1A ZNF771 KCNG1 PRLR UGT2A1 LCE3D KCNK16 SH2D3A LCE2B ZNF45 JPH2 ADAMTS7 CDH7 OGFR MAST4 CA5A SLC25A42 PRPF39 GNAQ TRIM10 CHRD KLK13 VTCN1 ALDOB GABRR2 PLEKHA6 IL36RN TSPAN32 TPST1 GAL3ST1 FASN

Column: 41419_2023_5788_MOESM3_ESM.txt--Unnamed_962
Caption: on five independent GBM expression datasets for all the human TFs [33] (Supplementary Table **S2**)  Supplementary Table S2
Genes (44): PLA2G3 LMOD3 ARHGEF5 CACNA1A SYNGR1 TSPAN16 CACNA1C PDE4A SIGLEC6 CATSPERZ SPATC1 RNF19B CELA3A FAIM DCHS1 PCDHGB6 MS4A15 VWA5B2 TRPM2 TYRO3 OBSCN TNKS LIN7C PRDM11 GIGYF2 KIF2A CYP2A7 GGA2 FXYD4 KCNQ1 HSPA12A GID8 AMELY SLC26A3 NR2E3 LPIN3 SLC13A4 MMP27 RHAG CARD14 TMPRSS2 ULK4 ANGPTL6 MYO18B

Column: 41419_2023_5788_MOESM3_ESM.txt--Unnamed_963
Caption: on five independent GBM expression datasets for all the human TFs [33] (Supplementary Table **S2**)  Supplementary Table S2
Genes (39): MS4A5 SEMA7A SLC16A8 PAK4 ELOB TM6SF2 OR12D2 RPL31 GTF2A1 TM2D3 F2 CHIA PSPN SLC27A2 MBD2 SLC4A5 BIN3 PNMA3 C6orf136 PDE4A TMEM106C EXOC3L2 ACVR1B CRHR1 PNPLA7 PHAF1 ADAMTS20 LBP OR7C2 ADAM12 NKX3-1 CDHR5 FAABTP UTS2 UMOD HAP1 ABCD1 SLC30A2 PMEL

Column: 41419_2023_5788_MOESM3_ESM.txt--Unnamed_964
Caption: on five independent GBM expression datasets for all the human TFs [33] (Supplementary Table **S2**)  Supplementary Table S2
Genes (42): KCNJ11 BSND LUZP4 FTCD UEVLD AUNIP FAM174B FTHL17 PLAAT2 KCNJ4 ZNF503 DMAC2 UNC93A ALOX5 BMP7 CLDN9 CHD3 ENTREP3 SAMD4B HMGN5 MYL11 MAGEC1 BEND7 FGFBP1 CHST8 IRGC SLC28A1 IGL KRTAP5-8 SLC38A7 HRH2 NOL6 TCAP CTRB2 OR11A1 CCDC87 SPTLC1 STAMBPL1 SLC5A7 KCTD11 PRG3 WNT11

Column: 41419_2023_5788_MOESM3_ESM.txt--Unnamed_965
Caption: on five independent GBM expression datasets for all the human TFs [33] (Supplementary Table **S2**)  Supplementary Table S2
Genes (44): CA1 CSN1S1 SRC DAB1 DNAH17 MIXL1 TNNI1 IL19 S1PR2 GNG13 TLE6 DDX47 TLR8 LTV1 HBQ1 PLEKHG6 SLC5A5 TBC1D1 ASPN SLC2A4 PCSK6 PAX8 YTHDF3 NKX3-1 CADM3 TTC38 IKZF1 TRIM31 OR10H2 ZNF589 HECTD4 H2AC15 GDF5 TCP11L1 TRMO ASIP CLDN6 NPHS2 FERD3L UPB1 KIR3DL1 WNT4 GKN1 KLRD1

Column: 41419_2023_5788_MOESM3_ESM.txt--Unnamed_966
Caption: on five independent GBM expression datasets for all the human TFs [33] (Supplementary Table **S2**)  Supplementary Table S2
Genes (42): FABP1 FGG PDHA2 SLC25A2 RPS6 INPP4A COPE APOB NUP107 CCDC7 INTS15 C7orf25 P2RX6 PTCH2 RNF186 OR10H1 LPAR3 PADI4 SLC35C1 RBM17 AIF1 BMP4 KLK1 DSTYK GRIP1 TRH MUC3A CACNA1I KCND3 ADARB2 ANGEL2 CDC42 SPMAP2 PRRG2 TFAM MANSC1 PVRIG SOD3 SLC30A2 UPK1A KLK8 CA8

Column: 41419_2023_5788_MOESM3_ESM.txt--Unnamed_967
Caption: on five independent GBM expression datasets for all the human TFs [33] (Supplementary Table **S2**)  Supplementary Table S2
Genes (42): PGC ISX GRK4 IL17RC SPATA16 PEAK1 CACNA1F ROPN1 NEU2 IGL ADAM20 CASS4 KLK2 FKBP8 ALKBH4 UPK2 KRT7 H1-6 PNLIP XYLB RLN2 LPAR3 RAB33B PRRG3 SLC43A1 ZNF286A ADGRL1 RAP2A TNFRSF10D FRMD1 PEX5 ADAT3 ATG13 CTNNA3 SLC6A4 ALDH4A1 ACTL7A CEACAM1 GDF9 CACNA1G PRSS1 TNFRSF17

Column: 41419_2023_5788_MOESM3_ESM.txt--Unnamed_968
Caption: on five independent GBM expression datasets for all the human TFs [33] (Supplementary Table **S2**)  Supplementary Table S2
Genes (41): KIF25 PAX8 TFAP2C KIRREL1 MS4A12 CTDSPL IQCF3 MAPKBP1 ANXA9 OR3A3 TMEM268 FCN2 LRCH4 CEACAM3 PI4K2A CARD14 LONRF3 PKP2 ADPRHL1 TMEM100 RPS6 DOK1 FRMD1 HAL GALR2 SLC23A2 USP29 ALLC PLA2G12A OR7E24 IL27RA HK2 CD79B SLC45A2 SLC6A5 ANKRD9 VDR EDDM3B SLC7A4 KRTAP17-1 LUZP4

Column: 41419_2023_5788_MOESM3_ESM.txt--Unnamed_969
Caption: on five independent GBM expression datasets for all the human TFs [33] (Supplementary Table **S2**)  Supplementary Table S2
Genes (39): LEF1 HNF1B SPICE1 HDAC6 MTMR10 CIDEA PRSS21 DUSP21 VCX2 SLC39A2 ZNF143 PSCA TRIM48 FEZ1 OR3A3 GTPBP8 CYP27C1 SLC10A1 LAMA1 OAZ3 BTG4 TGM2 PRDX3 DNAH17 SLC4A5 SPRR1A MAPK8IP3 KRT5 ZNF221 EPS8L3 CCDC57 OR7C2 NLRP12 TMPRSS4 CEACAM8 IMPG2 HM13 MEX3D TRIM15

Column: 41419_2023_5788_MOESM3_ESM.txt--Unnamed_970
Caption: on five independent GBM expression datasets for all the human TFs [33] (Supplementary Table **S2**)  Supplementary Table S2
Genes (38): WBP2 IGF1 MYOZ3 TSSK6 ELAPOR1 ERAP1 PLAAT2 GNAT1 PLA2G3 KLK11 OR7A5 RCE1 GFM1 SLC6A11 CDH7 RASGRP4 OBP2A CYP2E1 GPR143 MGAT4C CCDC7 CLCNKB FER1L5 STAP1 KCNAB2 OR51B4 KRT6B IMPG2 GJA5 AHI1 PSG9 HDAC6 PCDHGB6 KCNC1 TNFRSF13C PANX2 SLC12A3 PIWIL1

Column: 41419_2023_5788_MOESM3_ESM.txt--Unnamed_971
Caption: on five independent GBM expression datasets for all the human TFs [33] (Supplementary Table **S2**)  Supplementary Table S2
Genes (38): LZTS1 AZU1 NEBL VSIG2 ABCB11 PPBP SLC52A1 TAPT1 ADAMTS20 SLC6A13 AGAP2 XKRX TAAR5 CD1B VGLL1 ZCCHC10 PRSS2 SEC14L3 DLGAP1 NPHS2 SPTAN1 REG4 CFAP46 ZNF747 MS4A12 KIF2A CYLD POU2F2 GFRA3 VPREB3 PTBP3 SLC22A11 KRT15 B3GNT4 GNB3 EFNA3 GJC2 CD6

Column: 41419_2023_5788_MOESM3_ESM.txt--Unnamed_972
Caption: on five independent GBM expression datasets for all the human TFs [33] (Supplementary Table **S2**)  Supplementary Table S2
Genes (42): NR4A1 WDR55 KCNAB2 PRDM11 CDC14B CCDC33 FRAS1 RNFT2 NCOR2 RHAG BPY2 PHLPP2 MSANTD2 MIER2 HNF4A PLA2G10 ST6GAL1 MTCL3 WFDC2 CREBBP BMX PRRG3 GJB3 ATP2A1 HDAC6 ZNF407 FCER2 ERVFRD-1 DUOXA1 ETV3 MMP27 CIB3 EPS8L3 KLHL11 EPB41L4A C1orf105 PLEKHM1 BARHL1 SLC6A2 TBX10 ALOX12B CASS4

Column: 41419_2023_5788_MOESM3_ESM.txt--Unnamed_973
Caption: on five independent GBM expression datasets for all the human TFs [33] (Supplementary Table **S2**)  Supplementary Table S2
Genes (39): WNT1 SLC6A3 PLEKHG6 RASGRP2 BMI1 TMPRSS13 CDKN1C CD5 TRMT61B SH2D3A TRIM15 ELOA2 KANSL3 SEH1L CREBBP CD96 ASPHD1 EN2 KLK11 GPD2 RAB3D RARRES1 STRN MAGEA8 SPAM1 GALNT14 PSG6 PELI3 HSPA12A BPIFB1 OR4D1 WNT10A CALCOCO1 PCNX2 SPRR1A SPMAP2 IL3RA ACADVL ODAM

Column: 41419_2023_5788_MOESM3_ESM.txt--Unnamed_974
Caption: on five independent GBM expression datasets for all the human TFs [33] (Supplementary Table **S2**)  Supplementary Table S2
Genes (42): RAD52 ARID4B PADI1 OTUD7B ZMYND8 AVPR1A BCL2L1 MINK1 PDYN BMP6 MMP15 FSCB SEMA6B IKZF1 DIPK2B CAPN10 GPR15LG GDNF PRAP1 PIP4K2A SIT1 H3C12 ARF3 WNT10B SYT5 BCAS4 CTNNA3 PAX8 TNFRSF25 TSSK2 INKA2 HAND1 STH KCNC1 FGFR1 CD19 GPR52 PCDHA10 CALML3 SLC6A7 SPRR1B ZNF221

Column: 41419_2023_5788_MOESM3_ESM.txt--Unnamed_975
Caption: on five independent GBM expression datasets for all the human TFs [33] (Supplementary Table **S2**)  Supplementary Table S2
Genes (45): CRYBB1 RPS6 CCDC38 ADGRF1 POMK SLC7A4 MYL3 PAPOLG SNX32 PCDHGA11 AMBP CPAP WDR93 CDS1 ABCC5 HHIPL2 FBXO38 PLXNB2 KCNJ1 WNT11 CFB EEF1AKMT2 PPY PCDHGA1 LGALS14 TFAP2D CDC25C DNHD1 C1orf21 BICC1 STXBP6 MED14 SPRR2G ADAMTSL1 H2AP ADAM19 CBLC DNAAF1 ADRB3 CD22 CYP17A1 LPAR3 GNRH2 OTUB1 DENND1C

Column: 41419_2023_5788_MOESM3_ESM.txt--Unnamed_976
Caption: on five independent GBM expression datasets for all the human TFs [33] (Supplementary Table **S2**)  Supplementary Table S2
Genes (44): ADCY1 TLE6 PTEN PCSK9 TTC22 AMELY AVPR2 KRTAP4-12 BPI WNT2B MAPK3 LMAN2L CCDC82 SLC17A1 LENG9 USP49 LBP KRT31 DSG3 PKLR NHERF4 PRDM9 SLC9A3 CR1 MPL SLC24A1 SPATA31H1 RBM12B IGF1R SLC22A8 PSMD9 VIL1 LPCAT4 SPATA6L FAM186A RAD52 MEPE DRD2 SERPINA2 GABRQ DCBLD2 TEX14 PDE11A KCNH4

Column: 41419_2023_5788_MOESM3_ESM.txt--Unnamed_977
Caption: on five independent GBM expression datasets for all the human TFs [33] (Supplementary Table **S2**)  Supplementary Table S2
Genes (41): CEACAM1 SYT15 PYY TRMT61A SSTR3 STAMBPL1 CPA5 TREML2 SIRT5 SH3GL3 TCERG1L SLC52A1 PROC GPHB5 TNFRSF8 SLIT3 TDRKH CCDC88C AMBN BCL2L15 DRC7 PBX3 WNT5B ODF1 KCNC2 LYRM2 RAD52 DAOA QTMAN HSPG2 KRT33B TSPAN1 MYL3 TRIM46 TAL1 SOX10 FOXRED2 CABP5 CYP2D6 TEX261 CHRM1

Column: 41419_2023_5788_MOESM3_ESM.txt--Unnamed_978
Caption: on five independent GBM expression datasets for all the human TFs [33] (Supplementary Table **S2**)  Supplementary Table S2
Genes (42): AFF3 RPS6KA6 MATK WT1 SULT2B1 KCNMB3 RNF207 PKNOX1 INTS1 AMHR2 CASP10 PRDM11 DST TFAP2A EP400 CYP2E1 GNG13 CTSG DNAH3 KLK4 KCNAB2 TMED2 PATZ1 FGF23 PROK1 LRRC52 CAMK2B MIP C16orf46 FAM20B SLURP1 HBQ1 FARS2 NCOR2 CSDC2 ASIP ABHD14A DENR GFI1 DCHS2 LRIG3 HDAC11

Column: 41419_2023_5788_MOESM3_ESM.txt--Unnamed_979
Caption: on five independent GBM expression datasets for all the human TFs [33] (Supplementary Table **S2**)  Supplementary Table S2
Genes (39): PAX8 MAGIX OOEP OASL CLCA2 CHRDL2 TNNI3K GFRA3 PLA2G12B MCHR2 ZNF384 HBQ1 CABP4 KIRREL1 MVK SKIC8 ZNF589 NPEPL1 CACNA1G SMPD2 TSPO2 SPN MYCN H2AX MATN1 ITIH4 NCEH1 SLC6A17 PRDM16 OR4D2 XCL1 TRIM49 DENND1C GABRQ SBF1 MLH3 TNNI3 AMBN MYB

Column: 41419_2023_5788_MOESM3_ESM.txt--Unnamed_980
Caption: on five independent GBM expression datasets for all the human TFs [33] (Supplementary Table **S2**)  Supplementary Table S2
Genes (38): GGT1 CD79A IL11 IP6K1 ZNF407 P2RY11 KCNG1 GALNT8 XDH C6orf15 TARP CYP1A1 SLC22A11 ARHGAP33 PPP1R11 MYO18B EFNA1 CHRDL1 COL11A2 SBF1 USH1G B3GNT4 ARHGAP22 PGLYRP4 CNRIP1 DNAAF1 SEMA7A WWC3 MAB21L4 TNNT3 SPMAP2 CASS4 ZBTB37 CCDC70 RGS14 UBQLN3 MYCL CREBBP

Column: 41419_2023_5788_MOESM3_ESM.txt--Unnamed_981
Caption: on five independent GBM expression datasets for all the human TFs [33] (Supplementary Table **S2**)  Supplementary Table S2
Genes (40): MIS12 ABCC6 ELOA2 MTA3 RIN3 RASSF7 DMPK XPNPEP2 P2RX6 CYLD STAMBPL1 HMGXB3 TRIM46 VWA7 WNT16 SPTA1 A1CF MAP2K6 GHSR TLE6 SOCS1 DOK3 GGA3 CYP4B1 SEMA7A HSH2D DAPK2 TMPRSS2 CPLANE2 CD300LB SLURP1 MAP3K19 PTPN23 NT5C1A PCDHGC5 CTSZ USP44 FAM209B SKAP1 ATP2C2

Column: 41419_2023_5788_MOESM3_ESM.txt--Unnamed_982
Caption: on five independent GBM expression datasets for all the human TFs [33] (Supplementary Table **S2**)  Supplementary Table S2
Genes (42): CPLX2 MST1R TEF VGLL3 FAM153A COL6A1 KANSL3 SPINT1 KRT82 PCDHGA11 TNS4 UNC5B ZBED2 SLC28A3 FGFBP2 DOCK9 KIF19 RSPH6A CTSZ CCN5 KCNJ5 MINDY3 GCNT4 G6PC1 FRMD1 TNK1 KLHL35 TLN2 SEC31B KIF2B PCDHB1 AMHR2 ZNF221 TNNI3 NR2E3 EPX ULK4 ST8SIA2 EFNA3 KLK7 TRIM54 LIN7C

Column: 41419_2023_5788_MOESM3_ESM.txt--Unnamed_983
Caption: on five independent GBM expression datasets for all the human TFs [33] (Supplementary Table **S2**)  Supplementary Table S2
Genes (39): ZFAND6 ZMYM6 TNNT1 SORBS1 CDX2 LIMCH1 BIK PCDHA10 LFNG PCARE CPLANE2 PTCH1 GPR75 MTNR1B SORBS2 GREB1L GJA3 PHKG1 PCSK6 DNAH1 A4GNT B3GALT5 HOXD3 COX6B2 GDF9 GPR6 HIC2 SCN4A CAPN10 CCL11 PURG MAGEA10 TCP11L1 SPP2 TRMT61A TBC1D9 HES7 SPACA1 ZCWPW1

Column: 41419_2023_5788_MOESM3_ESM.txt--Unnamed_984
Caption: on five independent GBM expression datasets for all the human TFs [33] (Supplementary Table **S2**)  Supplementary Table S2
Genes (40): GPR63 HTR3B G6PC3 NPEPL1 HGF INTS13 TBC1D10B GRIP2 HIC2 XDH CNGA1 OR2H2 SIRPG DNAI1 CHRNA3 SLC15A1 APH1B ULBP1 SPTB ITGAM WWOX CCL25 USP7 CLEC10A CLIP3 ZFP36L1 FBXL18 TRMT9B GJD2 MPPED1 UNC5B C2orf81 SERPINC1 MAT1A TNR SLC24A2 CFAP74 CD3G TEX13A BCL2L11

Column: 41419_2023_5788_MOESM3_ESM.txt--Unnamed_985
Caption: on five independent GBM expression datasets for all the human TFs [33] (Supplementary Table **S2**)  Supplementary Table S2
Genes (35): SPTBN5 PTGIR IZUMO2 ZNF221 GARIN1B SNRNP70 CCDC57 CCDC9 KCND3 PDS5B ERN2 HBE1 ATP2A3 P2RX2 TAF6L MPZ TAPT1 TTC39A PAK4 PSMD5 NPBWR2 LAMP3 LHX3 TNR LMOD3 GZMH PSG3 TPSAB1 CD6 GJA5 PKD2L1 MAT1A ASCL3 ACTL7A XPNPEP2

Column: 41419_2023_5788_MOESM3_ESM.txt--Unnamed_986
Caption: on five independent GBM expression datasets for all the human TFs [33] (Supplementary Table **S2**)  Supplementary Table S2
Genes (38): TRIM15 TDRD1 TPTE CCDC54 IRGC ZNF835 SLC6A6 LRTM1 ADCY1 SQSTM1 PREX2 B3GNT7 SLC22A17 YBX3 FGF23 LRRC18 CAMK4 PCDHA5 APPBP2 C2orf72 RXFP3 YTHDF3 NLRP8 UPB1 CD70 FTCD PIGL FGF16 ABCC6 HSF2BP CXCR6 PARD6B NFATC4 PIGA ZBTB32 IRF2BP1 AMACR ZP2

Column: 41419_2023_5788_MOESM3_ESM.txt--Unnamed_987
Caption: on five independent GBM expression datasets for all the human TFs [33] (Supplementary Table **S2**)  Supplementary Table S2
Genes (41): TBC1D2B EDA2R SNX27 THRA DNAJC10 ATP10B RGS14 FBXO27 EDN3 CYTH4 OR1A1 RET CACNB2 TDRKH TTC9 PLEKHG5 CHRND SLC26A1 SOCS1 GJB4 PTPN1 PDE11A MIA2 SIGLEC6 PCDHA10 SP6 COBLL1 NR2F6 KCNQ5 SRC GJA10 NPHS1 CD19 RAB3B MMP26 LHFPL2 IFNG AGO1 NOX1 KRT85 PTGER3

Column: 41419_2023_5788_MOESM3_ESM.txt--Unnamed_988
Caption: on five independent GBM expression datasets for all the human TFs [33] (Supplementary Table **S2**)  Supplementary Table S2
Genes (40): RMND5A TMPRSS4 GJA8 SRCAP BCL6 CTBP2 CHAT ADAM19 PRAMEF12 MAPK8IP3 RNF39 LENEP LENG9 TAS2R8 FUT6 RGS11 IL24 TSHB DPF1 OPRM1 LGR5 ADAMTS12 KANSL2 ERAL1 HADHA VSTM4 ATP6V1D GRK2 DSC3 ATP6V1G3 TRIM38 TDRKH IMPG1 CLCNKB MYO18B TUFT1 HS3ST3B1 BPIFA1 PNMA3 KCNT1

Column: 41419_2023_5788_MOESM3_ESM.txt--Unnamed_989
Caption: on five independent GBM expression datasets for all the human TFs [33] (Supplementary Table **S2**)  Supplementary Table S2
Genes (37): BHMT PRODH2 CAP1 GLUL ABTB2 CNNM1 PCDHGA9 NIPBL PLAAT2 CHAT XCR1 ZBTB35 CDC14A PAX9 ANKRD1 DENND1C ZNF592 KLF17 MICALL1 TOMM20 NRXN3 RP1L1 PSG4 SRD5A2 RASSF7 ITGA9 TSKS TNNT2 MRTFA HTR2A GPR63 OR2C1 IRS4 ZCCHC13 TAS2R9 RIPK4 CYP4F12

Column: 41419_2023_5788_MOESM3_ESM.txt--Unnamed_990
Caption: on five independent GBM expression datasets for all the human TFs [33] (Supplementary Table **S2**)  Supplementary Table S2
Genes (38): ST6GALNAC2 SLC18A1 ZNF592 KLK8 MDGA1 PCDHGB5 CACNG5 GPR32 DSTYK SRPK3 BMP6 GPR132 ICAM1 ADAM19 PDZD7 SPATA25 CSRP3 TJP3 INS ISLR2 NAA11 SPRN DSC3 SPART NXNL1 HAND1 PHLDB1 DNAI2 RECQL4 CDC14A SRF PCDHGA11 TEX13B AMBN BARHL1 CISH TRPM6 PLGRKT

Column: 41419_2023_5788_MOESM3_ESM.txt--Unnamed_991
Caption: on five independent GBM expression datasets for all the human TFs [33] (Supplementary Table **S2**)  Supplementary Table S2
Genes (36): IBA57 BCL2L14 P2RX5 CD207 ARID5A KCNJ3 PCDHGA3 RLBP1 OPN4 RUNX2 NXPE3 SEMA7A GJA8 CHML ARHGAP23 TEX14 PSMD12 NADK RECQL5 SLC22A12 ZNF143 ECE1 PRB1 TJP3 ZNF688 SLC22A17 VWA7 PCDHGA9 CARD14 FBXO24 AMPD1 SIRPD OTUD7B HHLA1 SSTR3 ZNF280B

Column: 41419_2023_5788_MOESM3_ESM.txt--Unnamed_992
Caption: on five independent GBM expression datasets for all the human TFs [33] (Supplementary Table **S2**)  Supplementary Table S2
Genes (40): TAS1R2 SYNJ2 LYLDT1 GBA3 ZNF467 FGF23 SSTR4 CILP NOL12 SPX F11 CCIN NPTXR PELP1 APOBEC3G PCDHGA1 PRB1 RUNX2 GLIPR1 TNFRSF8 SVIL CCDC70 ONECUT3 EEF1AKMT2 INPP5J GDF10 DUOX2 DAB1 SNTB1 CAV2 FZD5 WDR93 SEH1L TMEM207 AAK1 MAP3K19 IL1RAPL2 DKKL1 ADIPOQ SLC45A2

Column: 41419_2023_5788_MOESM3_ESM.txt--Unnamed_993
Caption: on five independent GBM expression datasets for all the human TFs [33] (Supplementary Table **S2**)  Supplementary Table S2
Genes (38): HCAR1 PRSS23 PYY APOBEC2 RAB3D TCL1A TUBGCP2 GABRA6 HTR3B DKK4 CYP2C18 ARHGEF4 CEACAM1 ING4 NCR1 VPS53 HKDC1 FAM135A GPR52 GALR3 CRCT1 MEGF9 CATSPERG TAS2R4 DNAAF8 ZNF710 RCVRN SSX5 NOL11 AMBN POFUT2 TGM2 ZFTRAF1 PRICKLE3 B4GALNT2 TRIM50 SOAT2 LAMA3

Column: 41419_2023_5788_MOESM3_ESM.txt--Unnamed_994
Caption: on five independent GBM expression datasets for all the human TFs [33] (Supplementary Table **S2**)  Supplementary Table S2
Genes (37): BRF1 TCF3 FCRL2 IL36RN DNAI2 CASS4 OR51E2 ACSBG2 GPRIN2 MYOM3 TACR1 SOFU1 NR1I2 APOL2 C1orf174 TBC1D8 CDKN2D DHDH GRAP EDA MASP1 LMTK2 MED14 PRLH INPP5J MERTK NOX3 ZP4 CT55 ST8SIA2 KRT7 GRIK2 ST6GALNAC2 RUSC2 AGBL4 ULBP1 GLOD5

Column: 41419_2023_5788_MOESM3_ESM.txt--Unnamed_995
Caption: on five independent GBM expression datasets for all the human TFs [33] (Supplementary Table **S2**)  Supplementary Table S2
Genes (35): DCSTAMP ANGPT4 FAM135B SLC46A2 DNAAF1 ST8SIA2 LCK JRK ALOX12 KCNN1 MASP1 ALS2CL POPDC1 NADK TMCO6 ADGRG7 NXPE4 COL11A2 PPP2R3A SNX1 TUB MTO1 TRIM54 GUK1 FGF22 PTPN21 HTR1A NEUROD4 SMC1B RMND5B RHOB ZNF471 POLL PDPK1 KRT31

Column: 41419_2023_5788_MOESM3_ESM.txt--Unnamed_996
Caption: on five independent GBM expression datasets for all the human TFs [33] (Supplementary Table **S2**)  Supplementary Table S2
Genes (37): PPFIA3 GDPD5 CEP350 MLX CECR2 PRDM1 RBMXL2 TRPM6 PDIA2 GK2 NOBOX TNFRSF4 XPNPEP1 STAG3 ZNF257 RACGAP1 ULBP1 INMT GNA11 PVR GSG1 CABP5 ZNF717 SEL1L PTCH1 LETM1 RPL10 AVPR1A KIR2DL1 FCHO1 PRKCE ARHGEF39 HRG AGRN ANKLE2 SSUH2 CPN2

Column: 41419_2023_5788_MOESM3_ESM.txt--Unnamed_997
Caption: on five independent GBM expression datasets for all the human TFs [33] (Supplementary Table **S2**)  Supplementary Table S2
Genes (39): ASCL3 MAP4K1 A4GNT HOXB8 IFNL1 OAZ3 PDPK1 KCNH5 DOCK9 NECTIN1 STARD5 FGF16 R3HDM1 ACTRT2 LDB3 SLC22A17 PRSS3 PDX1 KSR1 CETN1 KRT7 BMP1 DELE1 IGL CADM3 OR52A1 CPN1 EFR3A FOXP3 USP34 PRDM14 KAZALD1 INTS1 FIZ1 KANK3 COL26A1 VSIG4 PTGIR CD22

Column: 41419_2023_5788_MOESM3_ESM.txt--Unnamed_998
Caption: on five independent GBM expression datasets for all the human TFs [33] (Supplementary Table **S2**)  Supplementary Table S2
Genes (38): PDE11A LDB3 PRM3 GABRA3 TSSK3 LZTS1 NDOR1 DESI2 MYRF DNAH3 RUNX2 SERPINA4 PAPPA C8A ZNF717 PIK3AP1 HAO2 PDE4C SPARCL1 CSE1L RBM7 KRT17 CSF1 OR1G1 LRFN2 ZNF276 SUN5 OR8D2 SMARCA4 SLC12A6 TRIM15 STRA6 USH1C PIWIL2 AP4S1 VGLL1 LEFTY1 HTR1A

Column: 41419_2023_5788_MOESM3_ESM.txt--Unnamed_999
Caption: on five independent GBM expression datasets for all the human TFs [33] (Supplementary Table **S2**)  Supplementary Table S2
Genes (35): SPATA31G1 PDE10A DST GSTT4 REN CHAT CYP2D6 DYNLT5 OR1A1 DOHH MAML3 SACK1A IL1RAPL2 P2RY2 MBD2 OMP ELF3 KIF17 SLC15A4 AFG2B IDUA RAB3B ST8SIA2 CRYBB2 FAM171A2 CHIA FAM178B MADCAM1 SULT1B1 ISLR2 MVK MFNG TAAR2 ADD2 GJB4

Column: 41419_2023_5788_MOESM3_ESM.txt--Unnamed_1000
Caption: on five independent GBM expression datasets for all the human TFs [33] (Supplementary Table **S2**)  Supplementary Table S2
Genes (40): FXYD3 TAS2R13 ANKRD53 HOXB4 SEPTIN4 URB1 EFR3B TCF3 LIPF SVEP1 ZNF529 GIGYF2 SPTBN4 APOOL FAM153A ASB14 CRHR1 TAS2R16 RAC3 CHST5 C1orf162 ZG16 AP4S1 FHIP1A LDAH SAGE1 C14orf180 F9 DCSTAMP NGF IFT27 ENPP3 POM121L2 C8A CRX FFAR3 SFTPB HSPB3 TECTA ADAMTS12

Column: 41419_2023_5788_MOESM3_ESM.txt--Unnamed_1001
Caption: on five independent GBM expression datasets for all the human TFs [33] (Supplementary Table **S2**)  Supplementary Table S2
Genes (34): IL36A KCNG1 GRK2 WRNIP1 PIAS1 SLC7A1 GNAT3 E2F4 SERINC3 PF4 TEX15 SLAMF7 THTPA SYN3 GDF5 RFPL2 GHRL DAPK2 DGKE CASP8AP2 SLC13A5 IL37 CELF3 RTEL1 CCDC70 CARD18 INSRR MYH14 RIOX2 RUNX2 RUNX1 DEFB126 GATA5 TMEM150A

Column: 41419_2023_5788_MOESM3_ESM.txt--Unnamed_1002
Caption: on five independent GBM expression datasets for all the human TFs [33] (Supplementary Table **S2**)  Supplementary Table S2
Genes (38): KAT6B CDON RAPSN GPR78 HMHB1 DCBLD2 PIGR PITPNM3 FARS2 TADA3 GPR27 PRSS8 AQP3 KCNQ1 BUD31 AGFG2 BOK SPMIP5 GFRA4 INTS3 GPR21 PEX16 ACVR1B CD19 PLK2 COL27A1 CFAP74 SPRR3 MIP PRPF18 SBF1 RRN3 GRP OAZ3 KRT72 MXD1 ADAMTS12 ZNF276

Column: 41419_2023_5788_MOESM3_ESM.txt--Unnamed_1003
Caption: on five independent GBM expression datasets for all the human TFs [33] (Supplementary Table **S2**)  Supplementary Table S2
Genes (35): ISM1 HAPLN3 KIR2DL4 CD109 COQ3 OR12D3 CACNG8 CIDEA PIK3C2G H2BC14 L3MBTL1 SMCP STRADA CIZ1 MPPE1 PNPLA2 SEMA4F GDF9 GCNT3 SYT12 SIT1 KAT6B LHCGR TRPM1 GRK6 JAKMIP2 TAPT1 SLC4A5 RASSF7 TRIM31 RGS8 PAH TMEM127 ZNF112 WNT3

Column: 41419_2023_5788_MOESM3_ESM.txt--Unnamed_1004
Caption: on five independent GBM expression datasets for all the human TFs [33] (Supplementary Table **S2**)  Supplementary Table S2
Genes (37): RBMXL2 CATSPERG CYP2A6 SLC6A3 DNPH1 PYHIN1 RMND5A OGFOD2 CCL24 GPRC5D CACNG7 NAGLU CRYBB2 DLX6 NECTIN1 ACOD1 CCL13 SLC22A16 GPR32 CCDC70 TNP1 TMEM259 SGCE IGL G6PC2 FCMR DHRS7 ODF4 TSPO2 FAM153A RIPPLY3 TAS2R1 CASS4 AHSP IQCF3 CNGB3 INTS6

Column: 41419_2023_5788_MOESM3_ESM.txt--Unnamed_1005
Caption: on five independent GBM expression datasets for all the human TFs [33] (Supplementary Table **S2**)  Supplementary Table S2
Genes (32): GPR21 PDLIM2 NPAP1 NEUROD4 COMMD1 AGTR2 TAAR5 CDK13 DNAJC4 HELZ2 HUWE1 THAP3 PRODH2 LMX1B RIMS2 RORC SPINK4 HOXA4 KCNQ3 RTBDN UNC45B STARD8 FOXD1 DACH1 ANGPTL3 TRPV4 USH1C CNNM2 NOTCH3 MED16 ATP2B3 MYO15B

Column: 41419_2023_5788_MOESM3_ESM.txt--Unnamed_1006
Caption: on five independent GBM expression datasets for all the human TFs [33] (Supplementary Table **S2**)  Supplementary Table S2
Genes (36): CEACAM1 GNAO1 MRTFB PCDHB1 APOA4 ZNF335 A1CF DAPK1 FOXD1 RBP2 PYGO1 ISM2 WNT6 SIX5 CTSS BCL2L10 DHDH SGCG LAD1 ADRA1D DDN USF1 BSPRY CIDEA PRM3 GCG TBL1Y SMURF1 NAA40 PSKH2 DGCR6L ADAM32 H3C11 MAP2K5 OR1D2 SLITRK6

Column: 41419_2023_5788_MOESM3_ESM.txt--Unnamed_1007
Caption: on five independent GBM expression datasets for all the human TFs [33] (Supplementary Table **S2**)  Supplementary Table S2
Genes (38): DNAI1 IQSEC2 MON2 DHRS2 ABCA13 ERC1 NRL ITPK1 EPS8L1 GRID1 TF NDEL1 ATG13 ZNRF4 PCDH11Y NCAPH2 VIL1 CLDN17 OR6A2 MTSS2 TP53TG5 KCTD13 SLC25A42 CSTF1 RCVRN TAAR8 COL4A3 KIR2DL2 RAB27B SHBG JPH2 MBD3L1 ADRA1D NLRP3 TBX10 PLAAT2 GPR173 CLDN11

Column: 41419_2023_5788_MOESM3_ESM.txt--Unnamed_1008
Caption: on five independent GBM expression datasets for all the human TFs [33] (Supplementary Table **S2**)  Supplementary Table S2
Genes (37): TSR3 BMP10 P2RY4 ESR1 GRIN1 NENF SIRPG XKRX HPRT1 CSH1 GALP CASQ2 RTP3 CFTR CACNG8 SYN1 TBX21 BIK VIPR2 HNRNPA3 BBS9 SBSPON ZNF215 FAM76A SLC25A10 RET HTR6 GRAMD1B GLP2R HOXD3 GPR52 CRHR2 FOXP3 NEU3 SYT2 COMT NOTUM

Column: 41419_2023_5788_MOESM3_ESM.txt--Unnamed_1009
Caption: on five independent GBM expression datasets for all the human TFs [33] (Supplementary Table **S2**)  Supplementary Table S2
Genes (33): NUDT4 MYL10 GPR137 AGXT TBX6 DDX23 CAV3 MAGEC1 NEUROD4 FAM163A KCNS1 GNAS TSKS TBX19 ERVFRD-1 SGMS2 TBCD DGCR6L TBC1D9 MC4R IRX4 OCA2 WNT2 ANGPTL3 ST3GAL4 GPRC5D CACNG7 LMOD1 EXOSC1 SCG3 CHRNA4 IGFL2 TEKT1

Column: 41419_2023_5788_MOESM3_ESM.txt--Unnamed_1010
Caption: on five independent GBM expression datasets for all the human TFs [33] (Supplementary Table **S2**)  Supplementary Table S2
Genes (33): CDC42BPG SIX2 LRRN2 TRMT2A HIC2 PRPF18 POLL ICA1 EMILIN2 TFAP2D TBXA2R JRK ATP12A NR6A1 GUCA1B MYO15A RRP12 OR10C1 IL23R CLIP4 DNAI2 TRPV4 CHRM2 GDF5 HNF1A GMDS DNASE1L1 BRAP PLD1 HSPH1 SCN4A EDA2R WNT11

Column: 41419_2023_5788_MOESM3_ESM.txt--Unnamed_1011
Caption: on five independent GBM expression datasets for all the human TFs [33] (Supplementary Table **S2**)  Supplementary Table S2
Genes (36): PADI1 ABCB11 MPIG6B RBP5 EPB41L4A EIF1 HNF1B MAGEA10 RBP2 HTR3B GLP1R CAPZB RBM48 XPNPEP2 DOCK2 IL36RN DOCK6 FFAR2 TRMO SLC35C1 GUCA2A CYP4A11 CFAP74 ENC1 GTF2A1 SLIT3 MAPK8IP1 C1orf210 ALLC PRSS53 PDLIM7 ABCG5 NYX CHRNB2 CTLA4 CDKL5

Column: 41419_2023_5788_MOESM3_ESM.txt--Unnamed_1012
Caption: on five independent GBM expression datasets for all the human TFs [33] (Supplementary Table **S2**)  Supplementary Table S2
Genes (35): ALX4 CA1 HTR1A MOGAT2 NKX3-1 RBM12B KCNK16 REG1A DVL3 B4GALT1 DRD3 NPRL3 CRACDL FCMR ADRA1A AJAP1 TRPM6 TNRC6B GP1BA TCL1A MAGEB3 CDH22 MTMR2 KIF1A HBE1 NME8 GPR183 HACL2 CHRM5 SERPINA6 BMP15 GPR143 RAB30 BCL2 HLA-DOA

Column: 41419_2023_5788_MOESM3_ESM.txt--Unnamed_1013
Caption: on five independent GBM expression datasets for all the human TFs [33] (Supplementary Table **S2**)  Supplementary Table S2
Genes (36): PKP2 CT55 CACNA1A ITPR1 ERP27 ATP5MC2 AIF1 ADAM18 CYP2D6 HTR5A GPR17 CSNK1E ANGPTL6 RHO OR3A1 CDKL5 TEX11 VN1R5 TCL1B PEX16 SIGLEC8 KCNK15 U2AF2 EIF1B CACNA1G OSBPL10 ECE2 ALDH1A2 GSTA1 MUC13 GP9 ADRA2C RMND5B CEP76 MATN1 CLEC1B
